Paper: PMC9496700
Source: Rummagene, which extracts columns of genes from supplementary tables. Genes are given as human symbols even where the study used another organism, and not in the table's order.

Column: cells-11-02920.nxml--Target_Gene
Caption: section, we discuss the available evidence for DE lncRNA and circRNA in PA, respectively. **Table 4**  Interaction between lncRNA/circRNA and miRNA in different PA typesTPT1CCNB1TNF-αBRD4ATG7RCN2RAB11AE2F1HOXB8KMT5ATESCFOXO4HMGA2
Genes (11): PRKCD, PDCD4, MDM2, WIF1, SSTR2, JAG1, HMGA2, BCL2, AIP, PTEN, EGFR

Column: cells-11-02920.nxml--miRNA_Target
Genes (12): HMGA2, BRD4, FOXO4, TESC, RCN2, HOXB8, ATG7, KMT5A, CCNB1, RAB11A, E2F1, TPT1
